Paper: PMC9959280
Source: Rummagene, which extracts columns of genes from supplementary tables. Genes are given as human symbols even where the study used another organism, and not in the table's order.

Column: ijms-24-03608.nxml--Abbreviation
Caption: Dopamine-specific elements relevant for the characterization are listed in Table 1 (genetic markers) and **Table 2**  Primary and secondary antibodiesTUBB3TAUMAP2THGFAPVMAT2DAT
Genes (7): GFAP MAP2 MAPT SLC18A2 SLC6A3 TH TUBB3
